Gene lists read by software from the paper's tables and supplementary files (Rummagene). Names were converted to human gene symbols, whatever the organism studied; row order is not kept.

Genes (8): APOBEC3G, CCR5, ERV3-1, IFITM1, IFITM2, IFITM3, SAMHD1, TRIM5
Column: Table_2.docx-0-Primer_Name
Caption: normalized to the reference gene Ubiquitin C. Primers used for RT-PCR are listed in **Supplementary Table 2**  Click here for additional data file

Paper: PMC8963924
